Source: Rummagene, which extracts columns of genes from supplementary tables. Genes are given as human symbols even where the study used another organism, and not in the table's order.

Genes (75): ISM1 APCDD1 HTR4 SYTL2 SESN3 ASTN1 TAFA4 CTHRC1 WNT4 PRKD3 RALBP1 TGFB2 PXYLP1 MFHAS1 LAMP5 SEMA6D TWSG1 AFF3 UGCG TRPM3 WDFY3 CCDC170 PHLDA1 PLCL2 FGF12 BMP4 MME ITGA9 SHOC1 NKD1 SLC30A1 PDE2A CTNNB1 SMAGP MAML3 DAB2 SLIT2 NTM PDZRN3 SLC12A2 SPOCK1 SP1 DAAM2 LGR5 LRRC49 BTAF1 KCNJ5 SV2C HLF RELN LEF1 FGF20 VCAN PRKCQ AXIN2 PLCB1 MYO9A ERN1 PTPRS ZNF652 ZNF711 ETV5 PDE5A SERINC5 C3orf70 PLPPR1 KHDRBS3 PGM5 FBXL7 RNF217 ABR SIAH2 KLHL5 NPNT SLC44A5
Column: oncsis201520x8.pdf-0-Unnamed_0
Caption: Click here for additional data file

Genes (77): NR4A3 EBF4 PIP5K1B AGTR1 ANO4 CEMIP2 MLLT1 MCOLN3 TEC UGGT1 CGNL1 SV2A MID1 ZNF660 DEPDC5 VSTM4 RGS7 SMURF2 INPP4B RAPH1 AJAP1 CTNNA2 TNFSF4 SLC39A10 ZNF148 DACH1 QRFPR GABBR2 CLIP3 ARPC2 KCNK9 FAM114A1 EGR3 TASP1 PLEKHA4 SYNE1 SLF2 NAGS ACTG1 APP ADAM22 SIN3A TNFRSF19 SLC23A2 GLI3 EXPH5 NRXN2 NAP1L1 PIP4K2B CADM1 ASXL1 WIF1 AATF FZD6 TBX3 HS3ST5 NHS GAB2 HNRNPU ANKRD50 CD44 RFX3 MUCL1 CALN1 ANTXR2 ANKFN1 ZNF462 VSNL1 TMEM108 HNRNPM AMOTL1 TSPAN7 ETV4 MED12L FSCN1 NLGN2 RORB
Column: oncsis201520x8.pdf-1-FAM171A1
Caption: Click here for additional data file

Genes (78): KCNK2 HK1 ODAM CEP170 PTBP3 REV1 ABCB4 PRR12 RORA FZD7 PTMS KCNC2 ST8SIA5 ZNF521 DBN1 TSC22D1 USP34 MOXD1 DCPH1 CHRNA3 JUNB TCF7L2 GDF10 CAMK1 GFRA2 MERTK GTF3C1 ATP1B2 RAB38 TAB2 NR1D2 BRPF3 ARID5B COL18A1 FKBP10 FAM169A DZIP1 DESI2 LRATD1 SMARCA4 SAP130 CASZ1 NFYA SLC35F1 PTMA LUZP1 CSRP2 LRP12 NOTUM WBP1L CCDC184 WWTR1 ZMYM2 LDB2 TMEFF2 R3HDM1 ATP8B1 ZCCHC12 TOB1 RPS6KC1 PEA15 LMO7 ZNF503 KRAS CCND1 TNFSF18 CAMSAP2 CHML ELAVL1 VIM GPR75 GNA13 LTBP1 EP400 MMP2 ESR1 HNRNPUL1 KCTD1
Column: oncsis201520x8.pdf-2-ANXA5
Caption: Click here for additional data file

Genes (78): TMEM132E NXN CHN1 C1QTNF1 DRC11 JAM2 TSC22D2 SNRPA MYB LMNB1 FBN1 ESRRG VGLL4 RGS12 EOGT CEP68 COX20 CHST14 MARCHF8 DDIAS SUPT6H LRRFIP2 VEZF1 ZDHHC20 SNRNP200 SHROOM4 TMEM74B NOSTRIN NFIX HNRNPD PARVB MYLIP MYH7B CEP83 NFXL1 NDNF TCF7 RIF1 PRRX1 CLDN1 PHF12 ANKRD12 PEAK1 TATDN2 EXOC7 CHERP SH3BP4 CHRNA5 B3GNT9 NPPC PCP4 LSM14A CHL1 KDM5B MBOAT2 TET2 KCNK3 TRAK2 GNL1 LAMC3 RNF43 DOC2B CNP TM9SF3 IL4 H1-10 UACA HAO2 MCAM ZNF236 LRP6 PPP4R1 SLC33A1 RASL10B CDH2 KIF16B AKAP5 OVOL3
Column: oncsis201520x8.pdf-3-DUSP6
Caption: Click here for additional data file

Genes (76): SMNDC1 ZFYVE9 CEP112 BRINP2 CAPN5 HNRNPR DNAJC10 EGR1 RERE PTBP2 CALML4 TLR6 PBX3 PLD5 STAG1 POLR1A TXK CLDN2 CORIN OSBPL10 RAB30 DDX10 ZNF827 STK24 GRPR TRIM32 NFIC ZFHX4 TCF3 ARHGAP12 L3MBTL3 SPTLC2 LTBP4 PHACTR2 KANK2 PARG SRSF1 ZBTB7C NMT2 VPS13A POLR2A FBXW7 TBL1XR1 ANKRD36B EPM2AIP1 TAS2R19 GJC1 NOTCH2 DCBLD2 TLE3 GATAD2B DPP10 NFATC2 ZC3HAV1L XRCC5 AMPD2 ENTPD7 TICAM1 APOBEC3F MDC1 FGD6 PCOLCE NT5DC2 HMCN1 YME1L1 BRWD3 MED1 MIB1 NF1 RC3H2 EDNRA DDX42 CPT1A CDK6 SLC7A8 ZRANB1
Column: oncsis201520x8.pdf-4-KLHL8
Caption: Click here for additional data file

Genes (77): RAB11B CERT1 CTBP2 ZMYM4 EFNA3 MORC3 ZNF248 LCOR SMYD2 RARG GNAI3 RAI1 SEMA5A FOXL2 ZNF460 HTRA1 PER3 SUSD1 BICC1 ARHGAP1 ADAMTSL1 NFATC4 SPRED1 PRDM5 FANCC RUNX2 GOLGA7B HELZ ZBTB20 SLC16A2 SS18 MICAL2 CNOT3 FAM13C SUPT5H TP53BP2 CILK1 COIL QPCT KCNA4 PTPN4 LUZP2 ADRA2C FARP1 PGR ZNF333 PIKFYVE SEMA3C TMEM221 MAPK14 NES PLEKHA1 EXOG CBL SMAD2 ATRN ROPN1L GAS2L3 SCAF1 RBFOX2 BRPF1 ARL5B PBRM1 CCNI DNM3 ARHGDIA PPFIBP1 PRPF3 ANO1 LNPEP MYH10 RHBDL3 KPNB1 SLC12A1 HOXA11 DPYSL2 DZIP1L
Column: oncsis201520x8.pdf-5-PPP3CA
Caption: Click here for additional data file

Genes (77): P3H3 SLC44A2 LAMA4 SF3B4 ITGBL1 LIFR RAB36 TMEM151B FN1 TCF12 RNF152 ZNF184 MPRIP SF3A2 RRP1 PGAP4 PHF23 GYG2 KLHL11 SGCB SOX12 ANKRD13B KIAA1671 LAMA2 CSGALNACT2 SULF2 MYADM SLC22A17 HECTD2 CACNB2 PUM1 SEMA6B SOCS7 CCAR1 PBX1 PDGFD RAB11FIP2 SEMA4C SBSPON SH3PXD2A SLC5A8 NETO2 DLG4 ECM2 H2AX UTRN REV3L HOXD11 PDCD11 CACNB4 ATXN1 SPTBN1 SRP68 PTCD3 YBX2 TPD52L1 BUB3 KDM5A GPSM2 PELP1 PRKD2 KDM6B PIAS2 TSHZ3 BMPR1A SF3B3 EDRF1 RBBP4 EIF4B KHDRBS2 LRRC8D NDE1 KAT6B STX6 BMPR2 ATL2 SMAD4
Column: oncsis201520x8.pdf-6-CPN2
Caption: Click here for additional data file

Genes (77): MTMR3 ADARB1 ZNF280A SLC44A4 ITPR2 RFTN2 ILF3 ARHGEF25 CHD6 ST6GAL2 UST S100PBP GPCPD1 ARHGEF3 RNF169 ST6GALNAC5 STT3B ANKLE1 MBTD1 PHLPP1 INVS FUBP1 CBX3 SLK ACAN C10orf88 HSPA13 TSPAN2 SNAI2 PRELP CHSY1 HS3ST1 PGF UNC5C PTPN9 ARHGEF12 CHST10 TNFAIP6 ATP10A BCAS3 GTF3C4 SNX25 DACT3 ABLIM1 MOB1B CRTAP CBX1 CACNA1C SOBP JARID2 NOLC1 PAQR8 FNDC3A GPR63 ARID1B FOXRED2 ANKRD36C FMNL2 LIX1 FLNA SMAD1 PPAT ANKRD36 BPTF TEX10 DCAF7 LONRF2 ITGA1 ATXN7L3 WNK2 ZNF609 TET3 CCDC71L GARRE1 ANKRD26 SLC30A10 MAPRE2
Column: oncsis201520x8.pdf-7-ASAP1
Caption: Click here for additional data file

Genes (74): MED13 DLL1 BOK SMAD3 ACOX1 GPR162 RBSN SMAD9 GNB1L SLC22A9 SORCS1 MACF1 B3GALNT2 ING1 GCNT4 SINHCAF CHST1 HSDL1 LCA5 MARCHF7 YY1AP1 FGFR2 SYNRG CASC3 PDZK1 CORO1C NUCKS1 ZFAND4 PPP1R9B WDR82 MACROH2A2 CWF19L2 GNG2 MAGI1 ARMH4 SAP30BP FARSA STEAP1 COL11A1 RPSA USP54 SACS DDX18 SETX RPL37A POGZ ACADVL IER5L BBS10 CABIN1 XKRX PDZD8 ZNF615 INKA2 SRSF12 SPON1 LRRC17 LRFN3 CLSTN1 TCF20 CRABP2 NDEL1 EMILIN3 ANKS6 RMND1 CLIC6 NRP1 WAPL FCHSD2 TGFBR1 SMARCC1 CCDC138 SERPINB3 ATP2B3
Column: oncsis201520x8.pdf-8-CTDSPL2
Caption: Click here for additional data file

Genes (76): GGTLC1 PRSS35 MSS51 BCL2L15 PCGF2 NHSL2 CA11 ADGRA3 SCUBE3 ZNF280C ZBTB5 BTBD2 SPIN1 EXT1 LAMC1 PFKFB3 KLF14 CCP110 FAM168A HEPH SLC18B1 NR4A2 CDYL NQO1 ZNF792 SOWAHA CPSF6 PNMA2 SPAG9 TGFB1I1 TMEM237 GNAT2 LRRC4C DAPL1 ATP1B3 SORBS3 PRRC2C RFX7 CCDC86 RPL15 LMOD1 GLCE ST3GAL5 EHMT2 DGKA FAM171B INHBA HOXB1 PRAME HERC1 NFATC1 AOC3 EP300 CHMP1B RAVER1 ENAH IRS1 USP36 SNAI3 DNAI3 UAP1 UBE2S PTBP1 PPRC1 DSTYK SMARCA1 SPRED2 FRRS1L HNRNPH3 ABI2 RHCG ATP8A2 DTX3 ORC2 MBD5 ARL4C
Column: oncsis201520x8.pdf-9-NOB1
Caption: Click here for additional data file

Genes (79): JMJD1C SHISAL1 ATN1 GOSR1 SMS ETV1 TNS1 SCARA3 PDS5B MYO9B RFC3 BGN FGF9 SALL2 PRRC2A PLSCR4 MYRIP FAR2 SLC25A28 NBPF10 SP5 COL1A1 COL4A2 HOXB5 ACTN1 ELK1 ORC4 PLCG1 CBFB MYH8 KRT76 CXCL8 ZNRF3 CCDC80 AFAP1L2 CTDNEP1 PLXDC1 ULK4 ITCH GIGYF2 SF3B1 ZNF587B NFRKB SLC38A10 ZNF469 MCMBP ZDHHC8 IMPA2 CHD3 TET1 ROBO1 QSER1 SFPQ PDGFB ZFAND6 TAOK1 RPTOR AR SGPL1 RELA RBPMS2 HSP90B1 USH1C ACKR3 AKT3 KCNJ8 COL16A1 DUSP5 GPR87 PATL1 ZFR KCNMB4 GSTT2 ATAD1 COL12A1 ARHGEF4 TRIM37 ACOX2 LRP2BP
Column: oncsis201520x8.pdf-10-ARHGAP35
Caption: Click here for additional data file

Genes (79): SEZ6L ELK4 IL34 MCM5 RPS3 CHIC2 RPRD2 IER2 MAPK1 PHEX AP2B1 ARPC4 DIP2A TNKS2 TRIM28 KATNAL1 GPR171 TASOR CASP3 CEP97 EDC3 KLF2 AGPS MAP4K5 FN3KRP KAT7 SELE SAFB2 RPL18 MAZ TUBD1 ASH1L TJP1 DSP TNRC6C ITGA2 DIP2C SPRY3 TRIM14 FOSB FUT2 TNPO2 DIPK1B F5 GLB1L3 ZNF70 U2AF2 CENPC RC3H1 SRRM4 AHNAK NKTR MREG BNIP2 WLS MYLK2 PARD3 CNOT6L CSTF3 ZNF443 SERBP1 CERCAM PAQR4 RALGPS2 ATXN7 CMTM3 PARD6G DNMT3A HEATR1 ZNF75D NCKAP5L CPNE8 ASB7 PLCD4 ECT2 LEMD3 MYC NLK CYYR1
Column: oncsis201520x8.pdf-11-ZC3H4
Caption: Click here for additional data file

Genes (78): MMP3 NUP188 ABCE1 DDX17 CCNY WDPCP CYP27B1 PAF1 LRRC66 MAB21L1 KIN ZBTB12 CDC42EP3 SUFU H2AC6 ATF2 ZNF331 HMG20A GBE1 LARP6 RAD54B LRRC38 UPP2 SYNDIG1 COPA BCAM SAMD5 TAS2R14 SSBP4 SNAPC2 CCDC97 RMP64 TCF4 TRMT6 ADNP2 PACSIN3 KLF11 ANTXR1 UBXN7 SOAT1 FAP PRR16 EPC2 KIF3B NKIRAS2 ALYREF STK38 HSD3B2 TUG1 ZNF519 ZNF428 HAS2 CYP24A1 CREBBP AFAP1L1 ZNF362 DISP1 IBSP PSMD5 IRF2 DVL2 VMP1 TRAF5 GDNF DSG1 PLEKHF1 GMPS TIAL1 WASF2 LRCH2 NFAT5 PID1 P2RY10 SLC19A1 B4GALT2 RUFY2 ITPRIPL2 PDLIM3
Column: oncsis201520x8.pdf-12-HSD17B1
Caption: Click here for additional data file

Genes (76): IKZF5 SPOCK2 KCTD4 ARCN1 KCTD15 ELAVL3 ITGB3 NOVA2 AEBP2 ZSWIM4 LPCAT1 PKDREJ UBA2 KCNJ13 HNRNPU NAB2 EDNRB MGA NAV3 LARGE2 EML4 KIF3A TOP2B GALNT10 FAM222B B4GALNT3 ATM BHLHE40 RPA1 MTOR CASP8 FBN2 ZNF45 PHLDB3 CSNK1D RUNX1T1 MCM8 BCL11B COL5A1 FNDC1 DOCK1 MCF2L2 H1-4 ARHGAP32 SETD5 CTCF CHAF1A EGR2 COL6A3 FAM241A IFFO2 SMC3 B4GALT6 KIRREL1 SGCE LTBP2 ZBTB10 F2RL2 MDM4 H1-0 TMEM131 ESYT2 ERF MMS19 PRKCI KRT35 SSRP1 ELF1 BMS1 WAC DBP TLK2 JAM3 PLTP DLC1 CYTH1
Column: oncsis201520x8.pdf-13-KDELC2
Caption: Click here for additional data file

Genes (76): CACNA1S GPR52 PER2 CASS4 PRRC2B OSBPL8 RANBP2 CBX5 PLEKHG2 RHOA CCDC62 ZNF614 CCDC17 MYH11 COG1 FRS2 CARD6 SERHL2 PTGIS LZTS2 TMEM200A PDLIM2 AK7 MSANTD4 AMOT NAA50 CCDC24 ZACN ZNF358 GORAB HIPK3 NSL1 UBTF CBX8 POLR3A EHD2 JRKL SMCHD1 SLC20A2 EIF4A3 PAPOLG ZNF543 ZNF680 CRYBA4 ZBTB2 KIZ FKBP2 ADAM19 DRD1 EVX1 CCDC9 PMP22 POU2F1 MAN1A2 SLC1A2 POU6F1 SETD4 DIS3 N4BP2 JDP2 ZNF280B NOS1AP DCAF6 MIA3 FGF14 MFAP2 GATA3 MORC1 SERP1 DAZL PATJ DCN TP53 REST TAF15 TPM4
Column: oncsis201520x8.pdf-14-NFIA
Caption: Click here for additional data file

Genes (73): CDK12 ZNF207 HSPA5 ADGRB1 FOXK2 VTI1A QRICH1 NOG CSTPP1 ZNF805 CAMK1G TM4SF20 POFUT4 YES1 LIN9 ASPRV1 SRSF3 EMILIN2 NCOR1 PTHLH NBEAL1 KIFAP3 CREBZF FUS TNRC6B RBM42 C19orf47 RPS4X RPL32 ITGAV KCTD3 PTGFRN MXD1 GNB4 TAS2R13 LOXL2 FAM149A GPS1 SEMA4G CAMTA2 TFAM KIF26B CABP7 BMP6 YAP1 GANAB IRX3 FRY HDGFL2 HOXB6 UBAP2L DGKD ATAD5 PRICKLE1 PRM2 COL1A2 TMTC1 SRCIN1 HBS1L ARID4B SNRNP70 ZNF572 BRSK1 TMPRSS3 SERPINH1 H2BC21 ZNF445 GLRA2 DYRK1A TLE1 R3HCC1L ASPA PTPN23
Column: oncsis201520x8.pdf-15-ARNT
Caption: Click here for additional data file

Genes (76): CPB1 LRRC3B ABCG5 PRCP GPATCH2 ZNF709 H1-2 XYLT1 SIM1 FEM1A SRPX2 RUSC1 CRTC3 MAP3K12 CACNA2D2 USP29 CXCL6 ROCK2 PRPF8 NANS SULF1 POLI UBIAD1 SRP72 UNG SEC24C DDX11 CBX4 HELLS TRERF1 KCNMA1 TRA2B VGF PDHA2 ITGA8 FAAP100 RPS24 ADAR TIMM22 WDR48 SUZ12 MYH9 HOXB7 EEF2 SMAD7 PTPN7 ACBD6 ACTR3 UFSP2 PDZD4 PPP3R1 CORO6 MYO5B SHROOM1 TACC1 MAPKAP1 MUC20 GDAP2 TMCC3 PTEN SYNCRIP MSL1 TP53I3 MIB2 USP3 SLC7A1 SH3KBP1 RIMBP2 NR2C2 PSMF1 ZNF516 GTF2F1 PTGIR TASOR2 SERPINB9 TADA3
Column: oncsis201520x8.pdf-16-ZNF292
Caption: Click here for additional data file

Genes (76): TRDMT1 MT4 OBP2B FUT1 SLC2A4 CNKSR1 POU5F2 LRP1 EIF3L SNX10 PIK3C3 NCKAP5 DHX33 TTLL5 CAPRIN1 SOCS4 IZUMO1 LRRTM1 BICD1 C22orf23 VAV2 DDX50 RIT1 C2CD2 PPP6R3 EFHC1 RELB ZNF507 MARCHF6 ACD OGN ANGPTL4 COL15A1 SF1 NEB PPARA HCFC1 TOB2 NECTIN3 SAFB FTSJ3 MINAR1 SLC25A12 TLNRD1 ZNF865 CLK2 PHF3 ACTR2 CEP70 IGSF10 SSC5D FRA10AC1 PSPN NCBP3 METTL9 FAH GSK3A CCDC190 MOB3A MBD2 ATE1 RPRM CSTF1 MRE11 ERCC1 OTUD4 MMGT1 PHF21A MCM3 USP37 ZNF778 ADNP TUBB COL3A1 CDC123 SRC
Column: oncsis201520x8.pdf-17-TOMM20
Caption: Click here for additional data file

Genes (76): HASPIN ARNT2 SPIN4 LZTR1 MAP2K6 KIF21B PACRG ITGB1BP2 STEAP2 ZNF682 ARL3 MMP14 ICE2 MORC2 XPO1 TBC1D5 TCL1B INTS4 MLLT6 MEIS2 PAX6 GATAD2A TTYH3 ZNF385A VAPA GSK3B AAK1 NPAT WIPF1 BCOR TRIP12 MBTPS1 SRPRA PTPN13 SHOC2 CELA2B SP2 TRAM2 NPM3 VASH2 ATIC DCUN1D4 GORASP2 PCDH18 YTHDC1 UBQLN4 ZNF143 CLTC CELSR1 WNT11 FOXD1 KIF7 KIF19 C4orf46 IL17RD NNAT INPPL1 RSF1 BTG1 SYDE2 TIMP3 SFXN3 PPIC CHD9 NENF DVL3 SYMPK UBA6 HDAC2 IRF2BP1 MPG ZNF121 AIG1 RHOH B3GALT2 STK39
Column: oncsis201520x8.pdf-18-PDK4
Caption: Click here for additional data file

Genes (76): TAF3 PUM2 AGAP9 SF3B2 SUMO4 GNAZ TLE2 ELN DMD STATH ERVMER34-1 ZSCAN23 LRRC37A2 CC2D2A INTS7 EIF3A MARCHF9 EMILIN1 JPH2 PTCHD4 LATS1 HDAC4 ANKRD17 TERF2 ZNF641 SLC25A15 FHIP1A IL4I1 PNMA3 RFC1 MCM6 CIART AKAP11 ISG20L2 ABRA ATXN10 RBM7 FOXF1 CCN2 SF3A1 FEN1 LTN1 TSHB SAMD11 POLDIP3 ZNF526 SYT11 GPR173 SUGP2 WDR26 LRRN3 DDI1 RARS2 EML6 UBE2G1 CCNJ GEMIN4 GABPA KIF22 ZFP1 ADAMTS19 SHPRH BLTP3B IQGAP2 KIF5C C18orf54 PDE9A RHBDF1 ATRNL1 TFPT CANT1 KIAA0753 DZANK1 ACTR8 ANKFY1 ZNF33B
Column: oncsis201520x8.pdf-19-PAK4
Caption: Click here for additional data file

Genes (76): ANKRD37 ABRAXAS2 MSI2 EHBP1 NOTCH1 TSN ZNF638 ZNF618 ADAMTS12 CNTN6 PCBP2 TSPYL4 IL17RE TSPAN8 INTS12 SP3 COL4A1 KDM1A GPR137B EIF2B2 POMK NOL11 COL4A3 PEG10 MRTFA VEGFA EIF5A HOXD9 HES1 HMGA2 RNF20 CHD4 CACHD1 IPO9 PALM3 SOX8 HOXC11 TAF1B FRMD7 CYP4Z1 ZZEF1 SDCCAG8 CACNA2D1 C1QTNF7 ARID2 ZNF17 TPH1 ZCCHC24 PRPF19 NOL9 GLA SHC3 AUTS2 APOBEC3G ZNF304 PHF20L1 PDE7B CLASP2 FOS SYT17 CX3CL1 LMBR1 HS6ST1 RBMS3 MON1A STRN4 NHLRC2 CDKL1 SPPL2B KREMEN2 RTTN MSL2 LAMB2 CRLF3 MEX3D CACNB1
Column: oncsis201520x8.pdf-20-SCAF4
Caption: Click here for additional data file

Genes (77): NPHP1 MAP3K11 HAUS8 GDF11 OTULINL CCDC102B PRR14L C12orf57 BMP7 ITGB1 MRTFB PLXNB1 KLC1 CCDC172 RXFP3 CYBRD1 TRIR ID4 HNRNPL NSD3 CILP2 PICALM OTUB2 GAN EXOSC2 PPM1E UNC5B LIMS1 SMAD5 LENG8 PRKAR1A RBM15B SDE2 DLG1 P3H4 BEAN1 AEBP1 KRABD3 ZBTB45 MYEF2 ERICH5 ESYT3 SMG7 SHF TUBB4B JAG1 FSD2 YLPM1 HNRNPA2B1 FRMD4A CACNA2D4 CEP192 CLDN7 CWF19L1 FXYD1 RPS9 S1PR5 YAF2 CSNK1G1 BBX TNC NPY2R MRC2 LMAN1 DEFB108B ZNF417 ANP32E JPH3 WDR1 ARID1A TIPE1 HECTD1 DHX9 FLVCR2 CDK2 COTL1 DDX21
Column: oncsis201520x8.pdf-21-NSFL1C
Caption: Click here for additional data file

Genes (77): HOXC10 RASGRF1 SAMD4B ZNF410 SEC22C SYNE3 TRPC4 RPP14 POU5F1B PIBF1 RBM6 HTN3 C1orf174 DDX5 GLG1 GSTCD SLC35F2 PLAT ADGRL1 ZNF518A EPOP ZNF24 CLDN20 ATP2A3 SCNN1A ITGB4 TAF4B CCDC196 TIGD1 AMMECR1L TNFSF13B EHMT1 SEC61A1 EIF3D HOXC8 ZNF107 CYBC1 ACRV1 USP11 HTN1 NFE2L2 TRIM45 RSPO1 IMPDH2 FBLN1 MMD2 DOCK10 REL SCNN1G ARL14EP SLC12A8 DIP2B PPP3CB YJU2 PLAUR UTP6 MBD3 FOXN3 IL26 RETNLB CNN1 GNAL BCLAF1 LPAR1 FERMT2 RNF24 TBCB PSPC1 IPPK ACYP1 GIP SBF2 RYK SPEN SORBS1 AFAP1 HDGFL3
Column: oncsis201520x8.pdf-22-CHD8
Caption: Click here for additional data file

Genes (75): IGF2BP1 ADGRB3 ADD3 KANSL1L FNDC3B SLC47A1 ZNF627 ITIH3 ALCAM PHLDB1 ACTA2 KIF1C KAZN SPARC NUP88 VAX2 HSD11B2 CEP57 FAM107B NBPF1 PLD6 SENP1 ETV3 SNAP25 EMSY MAL2 SNAPC1 SLC22A16 FOXB1 ISM2 RBM34 TSPAN32 TRAF3 TBX2 MAP4K2 TAF9B CRYGC ARB2A NTNG2 CLASP1 CALML5 NUMA1 FBXO11 MB21D2 PRDM16 ALDH1A2 ADAMTS5 FEM1B DHX36 BDNF TMEM45B DNAJC9 HIVEP2 C14orf132 RPL38 SPRY4 POC5 CLSTN2 XXYLT1 KLHL18 CRKL FBXO31 PCGF5 RRN3 UBA1 RIPPLY1 LMNB2 GPR18 SRRM2 THUMPD3 TMCC1 STON2 MAPK1IP1L EDEM1 SEPHS1
Column: oncsis201520x8.pdf-23-SON
Caption: Click here for additional data file

Genes (77): DACT2 SHB ANO3 PTAR1 SERP2 KIF18A EMP1 RIPOR2 FBLN5 TMEM156 TRPS1 MBNL3 ITPR1 EPS15 PTPRF MTA2 SPACA9 ZNF283 RAPGEF2 CALML3 IHO1 MAP4K4 FHL3 S100A2 PCDHB7 FOXS1 CDHR5 ITGB5 RANBP3 UBA3 DKK1 KPNA2 GNAI2 EXOSC6 ASB1 RBM12B ARHGEF6 CDH11 PABPC1L RNF122 PROK1 BICD2 STAM2 RO60 BTN2A2 XAB2 ADAM10 CRLS1 NDP SSR2 RCHY1 GPRASP3 CDR2L WTIP PML CDC42BPA SBK1 CCDC183 CCDC28B ZNF136 RASIP1 DYNC2H1 HOXA13 KDM4A RNF214 AHSG BRWD1 ZNF202 AKIRIN2 SPINK6 FAM168B PLA2G12B SAMM50 CYP2C8 C2CD4C RPL28 RAB13
Column: oncsis201520x8.pdf-24-APLP2
Caption: Click here for additional data file

Genes (76): RNMT PLEKHA5 METTL16 CORO2B CABYR FAM20C NEK8 CHEK1 COPG1 ZFP37 ZNF146 TUBB6 LMX1B HSDL2 ADAM17 PPM1M PHC1 SETD2 FTO PHIP SPOP STK32B COX10 MAP1B TTPAL DLL3 RPS15 DGKH TNRC18 THBS1 CUEDC2 PYGM DOCK7 PAFAH1B1 OTUD3 ZNF397 IL13RA2 LPAR6 SLCO6A1 NR2E1 SMARCC2 NXT2 PTK7 QKI RAB3GAP1 DCAF16 BRD4 SH3RF2 SLC2A1 PAICS YWHAE PRPF38A ETV6 NOC3L CDC42SE1 PCDH10 THBS2 GASK1A LYLDT1 PHF10 MALT1 TAS2R50 FBXL20 CAPZA1 DYRK3 KHSRP PHF2 HYAL4 KDELR1 ARIH1 TGFB1 SEC62 SIRAL1 SCN2A VPREB3 CLCF1
Column: oncsis201520x8.pdf-25-NUDT11
Caption: Click here for additional data file

Genes (76): KIAA1958 SLMAP OMD KRABD2 SLC18A2 TMEM184B TLK1 KCNH5 ELK3 FAM199X EIF4G3 NBEA CACNA1E SEC23IP RIMS3 SPATA6 EFTUD2 COL2A1 DNAJC18 OMG CASP7 TRAF4 INTS6 ALKBH5 CST8 RIPOR1 IL17RA TUBB1 DCHS1 UBB PCF11 SEC23A ZNF114 PLXNB3 SRRM1 FHL1 RCC2 MRFAP1 ALDH18A1 FAM161B GTF2A1 ANKRD44 RAB39B CTSZ CFAP47 TADA2A NR4A1 PRICKLE2 ID1 SRP9 BRIP1 KMT5B TMEM98 APEX1 ZFC3H1 INSYN2A BNIPL PPP1R10 NCAPD3 IL20RB TACR2 MINPP1 ASB4 SUV39H2 LRRC75A SNX11 ASAP2 ANKRD18A C11orf58 RCN2 HIF1AN LGALS3 MYOZ3 SSPN RNF41 DPYSL5
Column: oncsis201520x8.pdf-26-ITGA11
Caption: Click here for additional data file

Genes (76): CTTNBP2 ZNF264 USP21 MCF2 RPS11 G3BP1 RTL6 MTMR11 YEATS2 ANKH FAM135B DPF2 PRUNE1 SV2B GNG12 DCDC2 ADAM12 ATXN2 PLD2 C2CD3 CEP350 RHBDD1 ARPC5 GRM3 MYL6B CYGB CELF3 SKA2 COL10A1 FNBP1 PIGN LYG2 NCKAP1 PGBD5 ANKRD1 ATF5 EEF1AKMT2 PLA2G5 TTC28 RBBP6 TRHR CTXN1 PSMG1 SALL3 TMEM101 OLFM2 CCDC14 PCNP ZNF611 ECEL1 SCAND1 ARL8A PDHX CCL22 SORBS2 NXF1 SIK2 DMKN KDM2A WDHD1 PCCA DCTN1 PCDHB12 TRIB1 CCN4 RPL34 ZKSCAN3 RPL10A TSPAN14 GABRQ NEMP2 NCAM1 SAMD8 AFP ADCY6 EFNA5
Column: oncsis201520x8.pdf-27-LINC00314
Caption: Click here for additional data file

Genes (75): ZFP36L2 CIC PLPPR5 RNF11 DNAAF11 SH3BP1 PGM3 TLCD3A NUP85 CEP135 MUC4 STX5 POLG ADCY9 ZBTB11 ZGRF1 FMOD B3GALNT1 SYT8 RASSF3 CHD1 TNFAIP3 PITPNA H1-7 ZNF628 HYOU1 USP46 PKP4 DDB1 POSTN H1-3 ASPSCR1 LONRF3 ATF7 SPTLC3 ATP13A3 TEX2 PCGF6 MYH1 FAM53B BEND5 BHLHE41 SRSF7 KALRN ZNF74 CDO1 OAS3 ZNF608 OR2B6 ROCK1 KLHL28 PITPNB PTP4A1 TUBGCP2 NKAPD1 RAB8A TRIM13 BAIAP2L2 RNF187 RNF25 TTC7B TNFRSF10B WDR77 HLX KIAA1549 B3GLCT RUBCNL C9 MEP1B KANSL3 IL10RB SLC22A3 NAPG B3GNT5 INTS3
Column: oncsis201520x8.pdf-28-LINC00324
Caption: Click here for additional data file

Genes (76): DRD4 HRH1 LYZL4 SLC6A8 SUPT4H1 LENG1 PI4K2A CNN2 C1orf74 QSOX1 PGAM1 TBCEL PDGFA NID2 LAMB4 GYS2 XPNPEP3 BTBD7 EIF5B BPIFA1 CALHM1 ZNF536 MAU2 H2BC12 PARM1 MED13L POGLUT2 OGA OR8D2 RSPH9 NUP160 MFAP4 HUNK RALY WIPF2 CCDC43 MAS1 ANGEL2 ZNF594 MEX3C ADHFE1 ZMYND11 CEP95 ZYG11A HMGXB4 NUP35 LEFTY2 SKP2 SUGP1 FAM89B LUC7L3 KREMEN1 TPR LMNA CIMAP1A ADCY8 NACC1 PLEKHA3 PHC3 IFT46 DACT1 CMTM6 KLK6 DHX57 LRRN4 GRWD1 NSMCE4A CHRM5 ZNF780B SOCS3 PRRT3 ADRA2A NUDT3 MDK GASK1B MED17
Column: oncsis201520x8.pdf-29-TBX18
Caption: Click here for additional data file

Genes (76): GRK6 NAGK GEM SERPIND1 PPP1R14A ARHGAP18 PDGFRB RABL6 ABCG1 NFASC ZNF506 MAP1S DRD5 MXRA8 PNRC1 ANXA11 SAGE1 MESD STMN1 BACE1 ESYT1 KLHDC8B ASCC1 PRRX2 TUBB2A PRPF40A POLR2B CBY1 TRAPPC12 PRKDC PAK2 PKMYT1 SPC25 CCDC40 HOXD10 FBXO38 CD81 EIF4ENIF1 FLT3LG ARHGAP20 CPLANE1 ATL1 SACK1F BRD3OS TXLNA CIP2A SYDE1 PODN IWS1 STT3A LRRFIP1 BLTP1 TSPAN6 TMEM134 CD248 ZRANB3 GLB1L DOCK3 PNN DMWD CCDC71 HGSNAT TRPC6 FIRRM KCNB1 ZNF687 TRAF6 HYCC2 SMARCD1 EPHB2 CEACAM19 TUB SPSB3 HECW2 ACSS1 INO80D
Column: oncsis201520x8.pdf-30-ADCY10P1
Caption: Click here for additional data file

Genes (77): ABCC9 NUP58 NOSIP SRCAP C16orf78 IL31RA GAP43 TSPOAP1 NCOA1 TLCD5 UPF2 SPIRE1 TARDBP PI4KA IGDCC4 RUVBL1 NR5A1 CARMIL1 AGFG1 NF2 EDIL3 NPTX1 RPL10L GATA4 ZFP36 TMEM201 ZNF584 CNR1 API5 WDR76 COL25A1 GUCY1A1 NSUN3 AKAP8 P3H1 NAP1L5 ESPL1 ZNF512 ALDH1L2 NREP SBF1 FRMD6 MARCKSL1 BPIFB2 SHISA6 METTL15 DEK ENG NAB1 CTDSP2 SRSF4 PNLIPRP2 DLX3 DHX15 AQP9 ENPP6 HSPD1 KCNAB3 LYPD6B CDKN2A UBE2N ZBTB37 KHDC4 PSME2 SHLD2 RHBG KDM3A F2R WDR18 ZNF586 AK8 EFNA4 EFNB1 USP10 ARL15 ZNF286A AKT2
Column: oncsis201520x8.pdf-31-ALS2CR12
Caption: Click here for additional data file

Genes (75): TMEM63A THUMPD2 RAB1A DALRD3 SLC2A10 H2BC5 USP32 SNX22 ZBTB26 ZNF562 CDC37 GPALPP1 ZNF221 MTMR2 MED4 MCC EWSR1 DARS1 KLHL25 NAT14 MEST NAA15 ZNF234 GMEB1 PXDN CGGBP1 ZCCHC14 EPN1 ARHGAP42 SART3 GZF1 YWHAH BPY2 PDE3A DHX40 KLK7 CELA1 MINDY3 LINGO1 CFAP46 LIN7C MAVS CCDC50 NHERF2 ZEB2 DDX43 VPS53 RBM25 ARHGEF11 DIPK2A NOX3 CD99 LPGAT1 FAM193A ZC3H12B TRIM42 CEBPZ PNKP HMBS PAN3 TRIM8 CBX6 ATG13 LMF2 PLPP1 RAD21 PGS1 CXXC1 WDR37 HNRNPF TTBK2 SLFN12 NECAB1 CDC73 SAV1
Column: oncsis201520x8.pdf-32-IFNW1
Caption: Click here for additional data file

Genes (78): PPM1A UBN1 ZBTB44 DNA2 SELP PRAG1 ZDHHC6 TOP3A RRP15 POLRMT STX18 ID2 NSUN6 ZNF559 BRD3 NCBP1 ADAMTS2 HS2ST1 MAGEA4 WNT1 PIAS4 NOAZFP PITPNM2 MED15 CYP4X1 RBM10 CNOT2 MDM2 GMFB PSRC1 ZNF30 CEP250 SALL1 ELMO1 BCORL1 OGG1 OXR1 ERCC6 CEP164 MTCL2 PDLIM1 DEPDC1B HNRNPC SMARCA5 VPS13B ATAD2 CXCL1 ALMS1 CCDC110 GFRA3 MORF4L1 MXI1 RGS7BP THADA WDR74 ABHD6 OR1J2 CFAP221 MSRB3 WDR3 KCTD20 GRB2 LHFPL1 SLC26A11 TIMM23 RNF144A DCP1A SMU1 RNF5 ALDH8A1 CYLC1 EREG PDLIM7 RUVBL2 ZNF551 INPP4A CD46 MMP21
Column: oncsis201520x8.pdf-33-ANO7
Caption: Click here for additional data file

Genes (77): SACK1E LRRTM4 GABRG3 EFNB3 F13A1 RNF168 TPBG SSTR2 CENPF PKNOX1 SCUBE2 CCNT2 ZSCAN20 ABLIM2 HOXA2 SRRT INPP5A PTPN14 ANKRD13C MIEF1 DNAJC22 HOXB3 UBE2Q2 SSX2 TUBA8 SATB2 CCNT1 NFS1 GGT5 SLC25A36 RCAN2 HERC2 C3orf62 CDK5RAP3 ZNF592 ZC3H10 ZNF808 HHIP TANC1 C2orf68 GBF1 MUC15 KIF11 OR10H2 TRO MEGF8 ENC1 CRYBB3 ZC3H14 SMC1A CKAP2 LHX4 BIRC6 GREM2 IFITM10 TESK2 ACVR1 RRP7A OLFML2B ELOVL4 NCK2 CACNA1I ST8SIA3 C3orf38 PHLPP2 SEC24B TPP2 DTHD1 URI1 CREB3L4 OR2F2 IREB2 XAGE3 LRP1B UNK IFT70A C9orf50
Column: oncsis201520x8.pdf-34-SNORD8
Caption: Click here for additional data file

Genes (76): EPHA4 TARS1 PRPF4 RAD23A PAWR DNAJB12 UNC80 ASCC2 CEP72 TMEM184C BLMH FAM177A1 ZBTB6 PTK2 SRY TAFA1 SORCS2 CRY2 SSR1 ECD SULT1B1 CTTNBP2NL ST3GAL2 BAG5 XPO6 NID1 MARVELD1 MYBL1 PFAS XPO5 NET1 FUT8 PLXNA3 MAGEB2 MMP16 EED FRYL WDR43 RAB26 PDE11A NTRK3 KLF16 ANKRD6 IFT81 BBLN ATP13A4 DES XRN1 KLHL14 STAC2 TERF1 BCAN RAPSN ID3 RABGAP1 CWC22 SLAIN2 GON4L KCNK7 SIK3 IRX4 KISS1 PPIL4 ZSWIM5 DIO1 SLC26A4 RBM14 SIM2 DDX39A NASP ERAL1 CYB5B NSD1 SLC27A1 LLGL1 SPZ1
Column: oncsis201520x8.pdf-35-COL5A2
Caption: Click here for additional data file

Genes (74): DKK3 DCX MICAL1 FREM2 WNT5A RNF26 U2SURP KCNJ4 CUX2 H1-6 RCOR3 NXPH3 MNT USP38 CLEC18A TPM2 FAM184B TAC3 ST6GAL1 POU4F1 DDAH2 PPIB FAM20B KIFC1 MYLK FAM24A PTPRE FERRY3 FANCD2 FBH1 CARM1 SOX4 LGALS14 BCL11A PDE10A MCM10 CELA3B PCDHB2 CSNK1E KLF6 HEXIM2 SLC10A4 RIBC1 SPRTN LRIT1 LMAN2L TFB1M TUBB2B BCR SOS1 VPS13C MNDA DGCR2 PIAS1 DDX52 FREM3 GDI2 CLDN18 PRKRA LRRC37B WDR19 METTL8 COL4A5 CPEB1 UNC93A KCNG2 SNRPD3 GTPBP1 ABHD13 NLRP14 ATF1 TLCD1 POLN NRF1
Column: oncsis201520x8.pdf-36-TRIB2
Caption: Click here for additional data file

Genes (78): SNX33 ISYNA1 ZNF33A MED19 STK4 ADGRD1 GTF2E1 CSMD3 SLCO3A1 VRK1 ABCA1 BAP1 KIDINS220 LRMDA PDE3B AFG3L2 KCTD6 PSMC5 PRMT1 CSN2 PCNX2 AAMP YOD1 PKM KRTAP3-3 MAGEF1 ST3GAL3 PLAGL2 MGAT5B RCN1 LMCD1 OXCT2 APPBP2 ECM1 RCOR1 DNAJC13 ARHGEF15 IFNGR2 ADAMTS6 RFX5 KRT16 TEAD4 CIMIP2C HEXIM1 SEC23B NLRP10 CBARP USPL1 HROB UBE4B SENP7 H2BC14 CEP89 CPT1C HPDL HDLBP NXPE3 PDGFC CDC14A NUP107 MAMDC2 CWH43 FXYD7 MARF1 ZBTB40 KIR3DL1 TP73 ABRAXAS1 GMEB2 HNRNPH1 ORMDL3 CIDEB CAPN7 BPI VCPIP1 PLA2R1 MFF TMEM47
Column: oncsis201520x8.pdf-37-METTL1
Caption: Click here for additional data file

Genes (75): KAT5 IRF1 FBXL5 METTL26 ZNF484 HSD17B12 NSUN7 C11orf16 ACTL7A UBR5 SMYD3 RPL36 RAB3IP PLK2 NT5M ZCCHC13 CBR1 SOCS5 STRN RPL3L VPS26A H1-5 BAZ2B KRT79 TSHZ1 POLA2 VAT1L NISCH SLC1A3 H3C7 ANGPTL2 DUOX1 ELFN1 GDAP1L1 SUSD5 GPX7 OIP5 KRTAP7-1 MYO1C DIXDC1 EFHD1 TRHDE CD276 MUC6 CHAF1B HS3ST3A1 SNRK SCAF11 CNTN2 DIRAS1 ZFHX2 PNMA1 GREB1 CSMD2 VPS72 OR2K2 DCLK1 KATNA1 ACBD3 CPA4 CLOCK EIF2S3 CIRBP MT-CO1 SPAG8 PLXNC1 PCDHB14 SPATA3 ATP10D CD2BP2 IPO5 CRP SIRPA UBP1 SPACA1
Column: oncsis201520x8.pdf-38-LOC100129726
Caption: Click here for additional data file

Genes (78): PRPF31 MAMSTR ZNF552 AGAP4 TTC36 DRP2 SYCP2 FBXO34 AKAP12 ZNF791 OTUB1 CHD5 MORC4 RANBP3L NAF1 LHFPL6 TRIM17 MEA1 PLEKHM3 MYOD1 OR2L2 NIPBL CSNK1G2 USP1 SARDH MTA1 RPS6KB1 MCRIP1 COL4A4 KAT6A WNT10B CKAP4 UNC45B HOXC9 LRRC41 LHX6 TAS2R7 SLC41A1 GNL3 NUP155 NEMF COL6A1 SERTAD2 SLC35B1 IFT88 CKAP2L LRRC27 ZNF780A AP2M1 PTH2R THOC5 COXFA4L3 SCYL1 RALYL LPL GAST WDR83 TH EIF3G SLC4A1 ENGASE FERD3L ZNF830 GABRR2 GCH1 LCN8 GABPB1 MARK4 PSME4 CRK C20orf204 RILPL1 EFEMP2 H2AZ1 ATP9B COX15 SHC1 GNGT2
Column: oncsis201520x8.pdf-39-UTS2
Caption: Click here for additional data file

Genes (75): WDR5 CD83 TMEM119 PDS5A PIK3R2 NRIP2 SPAG6 PODXL CHRM4 USF3 ATP8B2 ESCO1 GAPVD1 RBBP9 PRMT2 ZNF284 NUP210 TUBA4B PRPF18 ARHGAP4 MLF2 ZAR1 SMOC2 GPR12 SLC25A25 HOXD13 RBM4B SETD7 FBXO9 CCDC77 HOXB9 TEAD2 CNIH2 EGFL6 MAPKBP1 POLH HNRNPA0 DIS3L2 NUCB1 RING1 ENOX1 ODF2 TPPP KANSL2 SART1 SANBR FAAP20 ZBTB3 ULK2 ILF2 ZC3H15 UBE2O PPP1R8 TIMM17A OPRL1 SNRNP40 MAGEA11 KANSL1 LCOR TGFB3 NUMB CAVIN1 TAOK2 FIBCD1 SLC10A1 VPS13D TOR1AIP1 SLC7A5 RPS23 DPYSL4 SALL4 SYNJ2 TSPAN5 MBD6 KYAT1
Column: oncsis201520x8.pdf-40-MOBP
Caption: Click here for additional data file

Genes (75): FEV GPX2 RAB11FIP5 MYH3 NEK2 UBXN1 DNAJC24 ERCC6L ENTREP3 DLG2 USP7 VEGFB TMEM177 ZNF563 ZNF142 ATP9A TSR1 PRIMA1 LRTM2 MXRA5 RPS19 CLCN3 KRI1 KLHL34 RTL8A FBXW10B PTX3 ARL6IP6 TMEM14A NKAIN3 CCDC54 NFKB1 CT55 BTBD6 HIF1A MFAP3 MMP19 CTDSP1 IAPP SH3RF1 VRK2 MSX1 GSC PHF13 DRC2 TBX5 WNT8A ZNF250 RNF19A XRCC1 ANGPTL1 ANKRD2 NBAS ADGRL3 BPNT2 FOXL1 USP6NL MTMR7 RPL14 DHX8 OR52A1 SLC35F5 SNED1 PCBP4 ZNF768 YTHDF3 TOX ADGRF5 TGOLN2 RASSF2 MED6 MYBBP1A SEC24D TRIM40 LPA
Column: oncsis201520x8.pdf-41-ZNF654
Caption: Click here for additional data file

Genes (77): PLAC9 LDB1 RAB31 DTL TMEM9 LYZL1 ZNF581 NEK11 CDT1 GRK1 USP4 CAVIN4 SPATA31H1 ZBTB41 ATP4B CNBP PRM3 MEOX1 CCDC102A TAS2R5 AFG2A BCL2A1 DOCK6 TOPBP1 BCAT1 CELSR2 SH2D6 GTF2F2 ARHGEF17 INTU MATR3 SLFN13 KCNJ2 ENPP2 KLRG2 ZNF8 HDGFL1 DDX49 GSX2 CSRNP2 SLC24A5 NDRG3 AGBL5 FXN CUL2 IER5 SPECC1L EIPR1 MAP3K14 ARL9 KIF14 CACNG4 CBX2 SZT2 STAT1 TMUB2 BCL2L1 MMP12 PTGS2 ZAP70 PER1 SLC22A13 DOT1L AP3D1 PTPRG NFE2L3 GABRG1 SCN4B CST1 WEE1 B3GALT1 ESR2 EDN3 AGAP2 HACL1 TPH2 UGT3A1
Column: oncsis201520x8.pdf-42-RRAS2
Caption: Click here for additional data file

Paper: PMC4521181 (part 1 of 5)
